Source: Rummagene, which extracts columns of genes from supplementary tables. Genes are given as human symbols even where the study used another organism, and not in the table's order.

Genes (5): CLK1, DYRK3, DYRK1A, DYRK2, NTRK2
Column: v1.xml-Table_1-kinase

Genes (5): HIPK2, HIPK1, PIM2, ROS1, PIM1
Column: v1.xml-Table_1-kinase_1

Paper: PMC2923816
